Paper: PMC9905075
Gene lists read by software from the paper's tables and supplementary files (Rummagene). Names were converted to human gene symbols, whatever the organism studied; row order is not kept.

Column: 41419_2023_5625_MOESM4_ESM.xlsx-Sheet1-Unnamed_1
Caption: Extended Data Table 3
Genes (70): ZNF439, MXD1, ZNF57, HNF4G, SPIB, ZNF44, SHOX, BMAL1, PPARG, ZNF440, ELF4, RXRA, ZFP3, VDR, NFE2L2, ZNF536, EPAS1, ISX, NCOA1, SALL1, HNF1B, KLF3, HBP1, ZNF575, PPARD, ZNF821, TCF21, DMRTA1, ZNF43, FOXD2, TFCP2L1, ZBTB7C, NR1H4, KLF6, GPBP1L1, ZNF808, MTF1, NR5A2, ZNF704, NR3C2, ZNF844, TBPL2, FOXN3, RXRG, PITX2, TF, NKX2-3, DPF3, TSHZ1, ZBTB7B, ZNF217, MXI1, ARHGAP35, PHOX2A, TEF, PKNOX2, IRF4, KLF4, ZNF823, PPARA, MEF2C, ZNF429, NCOA2, ZHX1, SATB2, THRB, FOXO4, NFE2L1, NR1I2, ZBTB10

Column: 41419_2023_5625_MOESM4_ESM.xlsx-Sheet1-Unnamed_6
Caption: Extended Data Table 3
Genes (40): NR3C2, IRF2, MXI1, VDR, NR1H4, RXRG, IRF4, ZFP91, KLF4, ISX, PPARA, FOXA1, DPF3, MXD1, SPIB, ZNF396, ZBTB7C, KLF9, RREB1, TCF7L2, MLXIP, RXRA, EPAS1, PPARG, ZBTB7B, ZNF658, NFE2L2, NR5A2, GPBP1L1, ZNF575, IRF6, DMRTA1, TEF, NCOA1, KLF13, ZFP3, KLF3, TF, NFE2L1, BARX2

Column: 41419_2023_5625_MOESM4_ESM.xlsx-Sheet1-Unnamed_11
Caption: Extended Data Table 3
Genes (36): ZBTB17, RXRA, NR3C2, ZNF784, DPF3, ISX, ZBTB7B, NR2F6, NR5A2, NR1H4, CC2D1A, ZNF341, THRB, ZBTB48, E4F1, ZNF213, ZNF575, CEBPA, ESRRA, TF, VDR, NFYC, CDX1, NR1H2, TBX10, ZBTB7C, SPIB, ZNF219, ZBTB22, NR1H3, PPARD, RFX1, PPARG, TEF, KLF4, OVOL1

Column: 41419_2023_5625_MOESM4_ESM.xlsx-Sheet1-Unnamed_17
Caption: Extended Data Table 3
Genes (70): ZNF429, PPARG, NFE2L2, NR1H4, FOXJ3, GABPA, FOXN3, IRF2, TCF21, MBD4, ZBTB7C, TFCP2L1, CGGBP1, HNF4G, KLF5, GPBP1L1, MTF1, ATMIN, ZNF440, ZNF658, NCOA1, VDR, TMF1, THRB, NKX2-3, TEF, GPBP1, DMRTA1, ZBED11, ZNF396, CREBL2, ZNF575, SPIB, ZFP91, ZHX1, RXRG, PPARA, IRF6, GTF2B, NR3C2, EPAS1, ZFP2, TSHZ1, NFE2L1, NR5A2, ISX, ZNF684, ZBTB14, ZNF675, RORC, MXD1, ZNF821, ATF1, ZNF181, BARX2, IRF4, ZNF624, TF, ZFP3, ZNF18, MXI1, SATB2, ZNF436, SMAD1, KLF3, TOPORS, KLF9, ZBTB7B, DPF3, KLF4

Column: 41419_2023_5625_MOESM4_ESM.xlsx-Sheet1-Unnamed_23
Caption: Extended Data Table 3
Genes (12): ZNF837, CC2D1A, CEBPA, TF, MXD4, ZBTB7B, VDR, CDX1, ESRRA, NR2F6, OVOL1, FOXD2
